Gene lists read by software from the paper's tables and supplementary files (Rummagene). Names were converted to human gene symbols, whatever the organism studied; row order is not kept.

Genes (7): CFTR PMS2 FANCL MVK TNFRSF13B WAS PRF1
Column: main.nxml--Gene
Caption: of pathogenic IEI variants, including 1 who harbored 2 IEI-associated variants in different genes (**Table 3**)  List of 9 pathogenic variants identified in genes implicated in IEIs with their associated phenotypic classification as outlined in 2022 by the International Union of Immunological Societies,1coding DNA reference sequence, protein-level amino acid sequences (if applicable), gene transcript, and variant-specific references denoted by PubMed IdentifierMVKPRF1PMS2RMRPWASTNFRSF13BCFTR (2)FANCL

Paper: PMC10702780
